Paper: PMC4520657
Gene lists read by software from the paper's tables and supplementary files (Rummagene). Names were converted to human gene symbols, whatever the organism studied; row order is not kept.

Column: emmm0007-0918-sd2.pdf-0-Genes
Caption: according to the predicted deleterious outcome of the corresponding amino acid substitutions (Supplementary Table **S1**)
Genes (10): TBL1X, HBEGF, TYK2, XRCC4, DNAAF6, RSL1D1, APLP1, ZNF177, ATG10, RDH8
